Paper: PMC11192745 (part 1 of 2)
Gene lists read by software from the paper's tables and supplementary files (Rummagene). Names were converted to human gene symbols, whatever the organism studied; row order is not kept.

Column: 41419_2024_6840_MOESM3_ESM.xlsx-Sheet1-Unnamed_5
Genes (1797): A2M, ABCA1, ABCA7, ABCC1, ABCC3, ABCC4, ABCC5, ABHD15, ABL1, ABL2, ABLIM1, ACACA, ACOT11, ACOT9, ACSL1, ACSL3, ACSS2, ACTG1, ACTN1, ACTN4, ACTR3, ADA2, ADAM17, ADAM19, ADAM28, ADAM9, ADAMTS17, ADAMTSL2, ADAP2, ADCY3, ADCY7, ADD1, ADD3, ADGRA3, ADGRB3, ADGRE2, ADGRE5, ADGRG5, ADGRL3, ADK, AFDN, AFF3, AFG1L, AGAP1, AGAP3, AGBL4, AGO2, AGPAT3, AGPAT4, AGTPBP1, AHCYL2, AHI1, AHNAK, AHR, AIDA, AKAP6, AKAP9, AKNA, AKT3, ALCAM, ALDH2, ALK, ALOX5, ANK2, ANK3, ANKH, ANKRD11, ANKRD12, ANKRD20A1, ANKRD28, ANKRD36B, ANKRD44, ANKS1A, ANKS1B, ANOS1, ANP32A, ANPEP, ANTXR2, ANXA1, ANXA11, ANXA2, AOAH, AOPEP, AP1S3, AP2A2, AP3D1, APAF1, APBA1, APBA2, APBB1IP, APBB2, APOBR, APOL3, APP, APPL2, AQP9, ARAP1, ARAP2, AREG, ARHGAP10, ARHGAP12, ARHGAP17, ARHGAP18, ARHGAP22, ARHGAP24, ARHGAP25, ARHGAP26, ARHGAP27, ARHGAP30, ARHGAP31, ARHGAP42, ARHGAP5, ARHGAP6, ARHGEF10L, ARHGEF12, ARHGEF18, ARHGEF3, ARHGEF7, ARID1B, ARID3A, ARID4B, ARID5A, ARID5B, ARK2N, ARL17A, ARL4C, ARL5A, ARL5C, ARMC2, ARMC9, ARMH4, ARPC2, ARRDC3, ARRDC5, ASAH1, ASAP1, ASAP2, ASB2, ASB3, ASPH, ASTN2, ATAD2B, ATF3, ATG3, ATM, ATOSA, ATP10A, ATP13A3, ATP1B1, ATP1B3, ATP2A3, ATP2B1, ATP2B4, ATP6V0A2, ATP6V0E1, ATP6V1A, ATP6V1C1, ATP6V1H, ATP8A1, ATP9B, ATR, ATRN, ATRNL1, AUTS2, AVEN, AZIN2, B2M, B3GNT5, B4GALT1, B4GALT5, BACH1, BACH2, BANK1, BANP, BASP1, BAZ1A, BAZ2A, BBS9, BCAR3, BCAT1, BCL11A, BCL11B, BCL2, BCL2L11, BCL2L14, BCL6, BCL7A, BCR, BHLHE40, BHLHE41, BICD1, BID, BIN1, BLK, BLNK, BLOC1S6, BLTP2, BLTP3A, BLVRB, BMERB1, BNIP3L, BORCS5, BTAF1, BTBD9, BTG1, BTLA, C12orf75, C1orf162, C1orf21, C1orf54, C3, C5AR1, C9orf72, CABLES1, CACNA1D, CACNA2D1, CACNA2D3, CACNB2, CACNB4, CADM1, CADM2, CALCRL, CALD1, CAMK2D, CAMK2G, CAMTA1, CAPN15, CAPRIN1, CAPZB, CARD11, CASK, CBFA2T3, CBL, CBLB, CCAR1, CCDC102B, CCDC12, CCDC126, CCDC141, CCDC146, CCDC170, CCDC18, CCDC186, CCDC50, CCDC6, CCDC69, CCDC88B, CCDC88C, CCL2, CCL3, CCL3L1, CCL4, CCL4L2, CCND1, CCND3, CCSER1, CCSER2, CD109, CD163, CD163L1, CD226, CD276, CD2AP, CD300E, CD36, CD38, CD4, CD40, CD44, CD47, CD55, CD74, CD80, CD83, CD86, CD9, CD99, CDC14A, CDC14B, CDC42BPA, CDC42SE2, CDH20, CDK14, CDK17, CDK6, CDKL5, CDR2, CDYL, CELSR1, CEMIP2, CEP112, CEP128, CEP164, CEP350, CEP43, CERS4, CERS6, CERT1, CFLAR, CHD1, CHD3, CHD6, CHD7, CHD9, CHL1, CHLSN, CHML, CHST15, CHSY1, CHSY3, CIITA, CKLF, CLASP2, CLCN4, CLCN5, CLEC4C, CLEC5A, CLEC9A, CLIC2, CLIC4, CLIP1, CLIP4, CLMN, CLN3, CLN8, CLNK, CLTC, CMIP, CMKLR1, CMTM6, CNKSR3, CNN2, CNOT10, CNTRL, COBL, COBLL1, COL24A1, COL26A1, COLEC12, CORO1C, COTL1, CPEB4, CPED1, CPM, CPNE3, CPNE8, CPPED1, CPT1A, CPVL, CR1, CREB3L2, CREB5, CREM, CRYBG1, CRYBG3, CRYL1, CSF1R, CSF2RA, CSF3R, CSGALNACT1, CSGALNACT2, CSMD1, CSMD3, CSNK1G2, CSTPP1, CTDSPL, CTNNA2, CTNNB1, CTNND1, CTNND2, CTNS, CTSB, CTSC, CTSD, CTSH, CTSL, CTSS, CTTNBP2, CUX1, CUX2, CX3CR1, CYB5B, CYB5R3, CYFIP1, CYFIP2, CYP27A1, CYP2S1, CYRIA, CYSLTR1, CYSTM1, CYTH1, CYTH4, CYTIP, DAAM1, DAB1, DAB2, DACH1, DAPK1, DAPK2, DAPP1, DBNL, DCC, DCLK2, DDB2, DDHD1, DDI2, DDX60L, DENND1B, DENND3, DENND4C, DENND5A, DENND5B, DEPTOR, DGKD, DGKH, DGKZ, DHTKD1, DHX36, DIAPH1, DIDO1, DIP2B, DIP2C, DIPK1A, DIPK2A, DISP1, DLG1, DLG2, DLGAP1, DLGAP4, DMD, DMXL2, DNAAF9, DNAJC13, DNASE1L3, DNM3, DOCK1, DOCK3, DOCK4, DOCK5, DOCK8, DOP1A, DOP1B, DPP10, DPP4, DPP6, DPYD, DRC8, DSCAM, DSE, DST, DTNB, DTNBP1, DUSP4, DUSP5, DYNC1LI1, DYNC2H1, DYSF, EAF2, ECE1, EDA, EDEM1, EEF2K, EEPD1, EGFR, EGLN3, EGR1, EGR2, EGR3, EHBP1, EHD4, EHF, EIF2AK4, EIF4E, EIPR1, ELL, ELL2, ELOVL5, EMB, EMILIN2, EML1, ENOSF1, ENOX1, ENPP1, ENPP2, ENSA, ENTPD1, ENTPD4, EPAS1, EPB41L1, EPB41L2, EPB41L3, EPDR1, EPHB1, EPN2, EPS15, EPS15L1, EPS8, ERAP2, ERBB4, ERCC6, EREG, ERN1, ESR1, ESYT2, ETF1, ETS2, ETV3, ETV6, EVA1C, EXOC6, EXOC6B, EXT1, EYA2, EZR, F13A1, FAM107B, FAM110B, FAM117B, FAM135A, FAM13A, FAM149A, FAM20A, FAM20C, FAM53C, FAR2, FARP1, FARP2, FARS2, FAT3, FBRSL1, FBXL5, FBXL7, FBXO11, FBXO34, FBXW11, FBXW7, FCGBP, FCGR1A, FCGR2A, FCGRT, FCHO1, FCHO2, FCHSD2, FCN1, FERMT2, FGD2, FGD6, FGF13, FGF14, FGFR1, FGFR2, FGR, FHAD1, FHIP1A, FIP1L1, FKBP5, FLI1, FLNA, FLNB, FLT3, FMN1, FMNL1, FMNL2, FMNL3, FN1, FNBP1, FNBP4, FNDC3A, FNDC3B, FNIP2, FOS, FOSL2, FOXN2, FOXO1, FOXO3, FOXP2, FPR3, FRMD4A, FRMD4B, FRMD5, FRY, FRYL, FTH1, FTL, FUT8, FYB1, FYCO1, FYN, FYTTD1, G3BP2, GAB1, GABARAPL1, GABBR1, GALM, GALNT2, GALNT7, GAREM1, GARNL3, GAS6, GAS7, GASK1B, GATAD2B, GBE1, GBP2, GFAP, GGA2, GGNBP2, GK, GK5, GLB1, GLCCI1, GLG1, GLI3, GLIPR2, GLIS3, GLS, GLT1D1, GLUL, GNA12, GNA13, GNA15, GNAO1, GNG2, GNG7, GOLGA8B, GPAT3, GPAT4, GPBP1, GPC5, GPC6, GPCPD1, GPD2, GPHN, GPI, GPM6A, GPM6B, GPNMB, GPR132, GPR137B, GPR157, GPR183, GPR39, GPRIN3, GRAMD1B, GRAMD2B, GRAMD4, GRAP2, GRIA1, GRIA4, GRID2, GRIK2, GRIK4, GRIP1, GRK3, GRSF1, GSAP, GTF2E2, GTF2IRD1, GTPBP1, GYPC, GZMB, HAVCR2, HBEGF, HCK, HDAC4, HDAC9, HEATR3, HECTD2, HERPUD1, HEXA, HHAT, HIP1, HIPK2, HIVEP1, HIVEP2, HIVEP3, HLA-A, HLA-B, HLA-DPA1, HLA-DPB1, HLA-DQA1, HLA-DQB1, HLA-DRA, HLA-DRB1, HLA-DRB5, HLCS, HMGB1, HNMT, HNRNPA3, HNRNPUL1, HOMER1, HPCAL1, HPS5, HRH1, HRH2, HS2ST1, HS3ST3B1, HS3ST4, HSH2D, HSP90B1, HTRA1, HTT, HVCN1, ID2, IDH3A, IDO1, IDO2, IER3, IFI16, IFI30, IFITM10, IFNAR2, IFNLR1, IGF1, IGF1R, IGF2BP2, IGF2R, IGSF21, IKZF1, IL13RA1, IL18R1, IL1B, IL1RAP, IL1RAPL1, IL1RN, IL21R, IL2RA, IL3RA, IL6ST, IL7R, INPP4A, INPP5A, INPP5B, INPP5D, INPP5F, INSR, IPCEF1, IQCE, IQGAP1, IQGAP2, IQSEC1, IRAG2, IRAK2, IRAK3, IRF4, IRF7, IRF8, ITCH, ITGA4, ITGA9, ITGAL, ITGAV, ITGAX, ITGB5, ITM2B, ITPR1, ITSN1, ITSN2, IVD, IVNS1ABP, JAK2, JAML, JARID2, JAZF1, JCHAIN, JDP2, KANK1, KAT2B, KAT6B, KAZN, KCNAB2, KCND2, KCND3, KCNH8, KCNIP1, KCNK10, KCNK13, KCNK6, KCNMA1, KCNQ1, KCNQ3, KCTD20, KCTD5, KDM1B, KDM2A, KDM2B, KDM3A, KDM3B, KDM4B, KDM6B, KDM7A, KHDRBS2, KIAA0513, KIAA1217, KIAA1671, KIAA1958, KIF13A, KIF16B, KIF1B, KIF26B, KIF2A, KIF5B, KIFC3, KLC1, KLF12, KLF3, KLF7, KLHDC4, KLHL2, KLHL22, KLHL6, KMO, KYNU, LAIR1, LARGE1, LARP4B, LCP1, LCP2, LDLRAD3, LENG8, LGALS3, LGMN, LHFPL2, LHFPL3, LHFPL6, LILRA4, LILRB2, LILRB4, LILRB5, LIMA1, LIMD1, LIMK2, LIMS1, LINC02798, LMBR1, LMBR1L, LMNA, LONRF1, LPAR5, LPAR6, LPCAT1, LPCAT2, LPGAT1, LPP, LRBA, LRP1B, LRP8, LRRC1, LRRC36, LRRC4C, LRRC8C, LRRFIP1, LRRK1, LRRK2, LRRTM4, LSAMP, LSP1, LST1, LTA4H, LUC7L, LUZP2, LY75, LY86, LY96, LYN, LYRM4, LYST, LYVE1, MACROD2, MACROH2A1, MAD1L1, MAF, MAGI1, MAGI2, MAGI3, MALT1, MAMDC2, MAMLD1, MAN1A1, MAN1A2, MAN1C1, MAN2B1, MAP2, MAP2K1, MAP2K3, MAP2K6, MAP3K13, MAP3K14, MAP3K20, MAP3K8, MAP4, MAP4K1, MAP4K3, MAP4K4, MAP7, MAPK10, MAPK1IP1L, MAPK9, MAPKAPK2, MAST3, MAST4, MAT2A, MB21D2, MBOAT2, MBP, MCC, MCF2L, MCOLN2, MCTP1, MDFIC, MDGA2, MDM4, MDN1, ME1, MED12L, MED13, MED26, MEF2C, MEGF9, MEIKIN, MFHAS1, MFSD1, MFSD12, MGAT1, MGAT4A, MGAT5, MGLL, MICAL2, MICAL3, MICOS10, MICU3, MIS18BP1, MITF, MKNK1, MLLT3, MLXIPL, MMP16, MMP19, MNAT1, MOB3A, MOB3B, MPEG1, MPRIP, MRC1, MRC2, MRE11, MRTFA, MS4A4A, MS4A4E, MS4A6A, MS4A7, MSI2, MSN, MT-ATP6, MT-CO1, MT-CO2, MT-CO3, MT-CYB, MT-ND1, MT-ND2, MT-ND3, MT-ND4, MT-ND5, MTCL2, MTHFD1L, MTMR1, MTMR10, MTSS1, MTUS1, MVB12B, MX1, MXD1, MYEF2, MYH9, MYO15B, MYO18A, MYO1D, MYO1E, MYO5A, MYO6, MYO9A, N4BP2, N4BP2L1, NAA25, NAAA, NAALADL2, NABP1, NADK, NAIP, NALF1, NAMPT, NAP1L1, NAV1, NAV2, NAV3, NBEA, NBEAL2, NBPF12, NBPF14, NCALD, NCAM1, NCAM2, NCEH1, NCF2, NCF4, NCK2, NCKAP1, NCKAP5, NCOA7, NDEL1, NDRG1, NDUFAF2, NEBL, NECTIN2, NEDD9, NEGR1, NEO1, NET1, NFAM1, NFAT5, NFATC1, NFATC2, NFATC2IP, NFIA, NFIB, NFIL3, NFIX, NFKB1, NFKBID, NFKBIZ, NFX1, NGLY1, NHSL1, NIBAN1, NIBAN2, NIBAN3, NIN, NIPA1, NIPAL2, NLGN1, NLGN4X, NLGN4Y, NLRC5, NMRK1, NMT1, NOL4L, NOPCHAP1, NOTCH2, NOVA1, NPAS3, NPC1, NPL, NR4A1, NR4A2, NR4A3, NRCAM, NRDC, NRG1, NRG3, NRIP1, NRP1, NRP2, NRXN1, NRXN3, NSMAF, NTM, NTN1, NTRK2, NUAK1, NUB1, NUBPL, NUMB, NUP160, NUP210, NUP98, NXN, OFD1, OGDH, OGT, OLFM2, OLFML2B, OLR1, OPHN1, OPN3, OSBP2, OSBPL8, OSTF1, OTUD1, OXR1, OXSR1, P2RX1, P2RY12, P2RY14, P2RY6, P2RY8, P3H2, PABPC1, PACS1, PACSIN1, PACSIN2, PADI2, PAK1, PALD1, PALLD, PALM2AKAP2, PAM, PANX1, PAPSS1, PAPSS2, PARD3, PARD3B, PARM1, PARVB, PARVG, PATJ, PAWR, PBX1, PCDH15, PCDH7, PCDH9, PCED1B, PCMTD1, PCNT, PCNX1, PCNX2, PCSK5, PDE4A, PDE4B, PDE4D, PDE4DIP, PDE7A, PDE7B, PDE8A, PDGFC, PDLIM5, PDPK1, PDPN, PDXK, PDZD2, PEAK1, PER3, PFKFB2, PFKFB3, PGM5, PHACTR1, PHACTR2, PHC2, PHC3, PHEX, PHLDB1, PHLPP1, PHYKPL, PI4KA, PID1, PIGX, PIK3AP1, PIK3CB, PIK3CD, PIK3R5, PIK3R6, PIKFYVE, PIP4K2A, PIP5K1A, PITPNA, PITPNC1, PKIB, PKM, PKP4, PLA2G4A, PLA2G7, PLAC8, PLAU, PLAUR, PLCB1, PLCE1, PLCG2, PLCL1, PLCL2, PLD1, PLEK, PLEKHA1, PLEKHA5, PLEKHG1, PLEKHG5, PLEKHM3, PLEKHO2, PLPP1, PLSCR1, PLXNA4, PLXNC1, PLXND1, PMEPA1, PNISR, POLB, POR, POU2F2, PPA1, PPARA, PPARG, PPCDC, PPFIBP1, PPM1H, PPM1K, PPP1CB, PPP1R13B, PPP1R16B, PPP1R21, PPP1R9A, PPP2R2B, PPP2R5C, PPP3R1, PRAM1, PRCP, PRELID2, PREX2, PRKAR1A, PRKCA, PRKCB, PRKCE, PRKCH, PRKCZ, PRKD1, PRMT7, PRMT9, PRPSAP1, PRR5, PSAP, PSD3, PSTPIP1, PSTPIP2, PTGDS, PTK2, PTK2B, PTK7, PTP4A2, PTPN1, PTPN12, PTPN13, PTPN2, PTPN22, PTPN4, PTPRD, PTPRE, PTPRG, PTPRK, PTPRM, PTPRS, PTPRZ1, PTTG1IP, PXDC1, PXK, PXN, PYGL, QTGAL, R3HDM1, RAB11FIP1, RAB11FIP3, RAB11FIP4, RAB27A, RAB29, RAB30, RAB31, RAB5A, RAB7B, RAB8B, RABGAP1L, RABGEF1, RABL6, RAI1, RALA, RAMP1, RANBP9, RAP1GAP2, RAP1GDS1, RAPGEF1, RAPH1, RARA, RASA3, RASAL2, RASGEF1B, RASGEF1C, RASGRP3, RASSF2, RASSF3, RASSF5, RASSF8, RBFOX1, RBFOX2, RBL1, RBM47, RBM6, RBMS1, RBMS3, RBPJ, RCN3, RCOR1, RCSD1, RDX, REEP3, REL, RELB, RELL1, RELT, REV3L, RFTN1, RFX2, RGCC, RGL1, RGS1, RGS10, RGS18, RGS2, RGS7, RHBDD1, RHBDF2, RHEB, RHEX, RHOU, RILPL2, RIN2, RIPK2, RIPOR2, RMC1, RNASET2, RNF11, RNF121, RNF13, RNF135, RNF144B, RNF150, RNF213, RNF24, RNF4, ROBO1, ROR1, RORA, RPH3AL, RPL13, RPRD1A, RPS6KA2, RPS6KA3, RPS6KA4, RPS9, RPTOR, RRBP1, RTTN, RUBCN, RUBCNL, RUFY3, RUNX1, RUNX2, RUNX3, RXRA, RYR1, S100PBP, S100Z, SAMD12, SAMD4A, SAMHD1, SAMSN1, SAP130, SAP30BP, SASH1, SBNO1, SBNO2, SCAMP5, SCARB1, SCD5, SCFD1, SCIMP, SCIN, SCN7A, SCN9A, SCO2, SDC2, SDK1, SDK2, SDS, SEC16A, SEL1L3, SELENOP, SELPLG, SEMA3C, SEMA4D, SEMA5A, SEMA7A, SEPTIN11, SEPTIN6, SEPTIN9, SERINC5, SERPINB1, SERPINB6, SERPINB9, SERPINF1, SESN1, SESN3, SESTD1, SETBP1, SETDB2, SFMBT2, SFT2D2, SGCD, SGK1, SGMS1, SGPL1, SH2B2, SH2B3, SH2D3C, SH3BP4, SH3BP5, SH3D19, SH3PXD2A, SH3PXD2B, SH3RF2, SH3RF3, SHD, SHMT1, SHTN1, SIGLEC1, SIK3, SINHCAF, SIPA1L1, SIPA1L3, SIRAL2, SKIL, SLA, SLA2, SLAMF7, SLC11A1, SLC11A2, SLC12A3, SLC12A7, SLC15A4, SLC16A10, SLC18B1, SLC1A4, SLC20A1, SLC22A15, SLC22A23, SLC24A4, SLC25A12, SLC25A17, SLC25A25, SLC25A29, SLC25A33, SLC25A37, SLC2A3, SLC2A5, SLC33A1, SLC35E1, SLC35F1, SLC35F3, SLC36A1, SLC37A1, SLC38A1, SLC38A6, SLC39A10, SLC39A11, SLC41A2, SLC43A2, SLC44A2, SLC45A4, SLC46A3, SLC4A7, SLC6A6, SLC7A5, SLC7A6, SLC7A8, SLC8B1, SLC9A7, SLC9A9, SLCO2B1, SLCO3A1, SLCO5A1, SMAD3, SMARCA5, SMARCB1, SMARCC1, SMC6, SMCHD1, SMCO4, SMG7, SMIM14, SMPD3, SND1, SNRNP200, SNTB1, SNTG1, SNX10, SNX2, SNX22, SNX24, SNX3, SNX30, SNX6, SNX8, SNX9, SOCS6, SOD2, SORBS1, SORL1, SOX5, SOX6, SP110, SP140, SPAG9, SPATA13, SPATA6, SPATS2, SPATS2L, SPECC1, SPI1, SPIB, SPIN1, SPIRE1, SPNS3, SPP1, SPPL3, SPRED1, SPTAN1, SPTBN1, SPTLC2, SPTLC3, SRC, SRGAP1, SRGAP2, SRGAP2B, SRGAP2C, SRGN, SRSF7, SSBP2, SSBP3, SSH1, SSH2, ST18, ST3GAL1, ST3GAL2, ST3GAL4, ST3GAL5, ST6GAL1, ST6GALNAC3, ST7, ST8SIA4, STAB1, STAMBPL1, STARD13, STARD8, STAT2, STIM2, STK17A, STK17B, STK33, STK38, STK38L, STK39, STK4, STON2, STOX2, STRBP, STX11, STX12, STX3, STX4, SUB1, SULF2, SUSD1, SUSD6, SVIL, SYAP1, SYCP2L, SYMPK, SYNDIG1, SYNE1, SYNE2, SYNE3, SYT17, SYTL3, TAMALIN, TANC1, TAP2, TAPBP, TARBP1, TASL, TASP1, TATDN2, TATDN3, TBC1D12, TBC1D14, TBC1D2, TBC1D22A, TBC1D32, TBC1D4, TBC1D8, TBC1D9, TBL1X, TBL1XR1, TCF3, TCF4, TDRD3, TEAD1, TEC, TENM4, TENT4A, TEP1, TES, TET2, TEX2, TFCP2, TFEC, TFRC, TGFBI, TGFBR1, TGFBR2, TGIF2, THEMIS2, THRB, TIMP1, TIMP2, TIPE3, TJP1, TJP2, TLE4, TLN2, TLR4, TMEM108, TMEM131, TMEM131L, TMEM14B, TMEM154, TMEM156, TMEM170B, TMEM178B, TMEM184B, TMEM260, TMEM273, TMEM50B, TMEM51, TMEM63A, TMTC2, TNFAIP2, TNFAIP8, TNFRSF10B, TNFRSF14, TNFRSF19, TNFRSF1B, TNFRSF21, TNFRSF25, TNIK, TNRC6A, TNRC6B, TNRC6C, TNS1, TNS3, TOM1, TOP2B, TOP6BL, TOX, TPCN1, TPD52, TPK1, TPM1, TPM3, TPM4, TPRG1, TPST1, TPST2, TRABD, TRABD2A, TRAF1, TRAPPC9, TREM1, TRERF1, TRIM14, TRIM2, TRIM22, TRPV2, TSC22D1, TSC22D2, TSGA10, TSHZ2, TSHZ3, TSLIG1, TSPAN5, TTC14, TTC19, TTC39C, TTC7A, TTC7B, TTN, TTYH2, TTYH3, TUBA1A, TUBGCP2, TULP4, TUT4, TUT7, TXNRD1, TYMP, UBASH3B, UBE2F, UBE2J1, UBE2R2, UBE2W, UBR2, UCK2, UGCG, ULK1, UPF2, UPP1, USP24, USP3, USP36, USP45, USP48, USP53, USP54, USP6NL, USP9Y, UST, UTRN, UVRAG, VAC14, VAV2, VAV3, VCAN, VCL, VDR, VEGFA, VGLL4, VHL, VIM, VOPP1, VPS37B, VPS53, VPS8, VSIR, WARS1, WBP1L, WDFY1, WDFY2, WDFY3, WDFY4, WDR41, WDR44, WDR91, WIPF1, WIPF3, WIPI1, WLS, WWP1, WWTR1, XXYLT1, XYLT1, YAP1, YEATS2, YPEL5, ZBTB1, ZBTB46, ZC3HAV1, ZCCHC2, ZDHHC17, ZDHHC20, ZEB1, ZEB2, ZER1, ZFAND5, ZFAT, ZFP36L1, ZFPM2, ZFYVE16, ZFYVE26, ZFYVE28, ZHX2, ZHX3, ZMAT3, ZMIZ1, ZMIZ2, ZMYM2, ZMYM6, ZMYND8, ZNF124, ZNF331, ZNF366, ZNF438, ZNF462, ZNF506, ZNF516, ZNF586, ZNF589, ZNF618, ZNF652, ZNF704, ZNF710, ZNF791, ZNF804A, ZNRF2, ZNRF3

Column: 41419_2024_6840_MOESM4_ESM.xlsx-Sheet1-Unnamed_5
Genes (1858): A2ML1, A4GALT, AAGAB, AAK1, ABCA1, ABCA13, ABCA7, ABCC4, ABCD3, ABCG1, ABHD2, ABHD3, ABHD5, ABHD6, ABI1, ABLIM1, ABLIM2, ABO, ABTB2, ABTB3, ACADVL, ACBD3, ACOT11, ACOT7, ACSL1, ACTB, ACTG1, ACTR3, ACTR3C, ADAM10, ADAM23, ADAM32, ADAM9, ADAMTS14, ADAMTS17, ADAMTS19, ADAMTSL1, ADCY2, ADCY7, ADD3, ADGRB3, ADGRF1, ADGRL1, ADGRL2, ADGRV1, ADK, AEBP2, AFAP1, AFAP1L2, AFDN, AFF1, AFF3, AGAP1, AGBL4, AGFG1, AHCYL2, AHNAK2, AHR, AIG1, AJAP1, AK8, AK9, AKAP13, AKAP6, AKT3, ALDH1A2, ALDH1A3, ALK, ALPK1, ALPK3, ALS2CL, AMD1, ANAPC4, ANK2, ANK3, ANKH, ANKLE2, ANKRD44, ANKS1A, ANKS1B, ANO10, ANO4, ANPEP, ANTXR1, ANXA1, ANXA11, ANXA2, ANXA3, ANXA4, ANXA6, AP1S3, AP3S2, APBA2, APCDD1, APLF, APOL2, AREG, ARFGEF1, ARFGEF3, ARFIP1, ARHGAP10, ARHGAP17, ARHGAP18, ARHGAP21, ARHGAP26, ARHGAP27, ARHGAP30, ARHGAP32, ARHGAP40, ARHGAP42, ARHGAP5, ARHGAP6, ARHGEF10, ARHGEF10L, ARHGEF18, ARHGEF26, ARHGEF28, ARHGEF3, ARHGEF4, ARK2C, ARL15, ARL8B, ARMC9, ARRDC3, ASAP3, ASCC3, ASPSCR1, ASS1, ASTN2, ATAD2B, ATF3, ATF7IP2, ATG5, ATG7, ATG9B, ATL1, ATOSA, ATP10B, ATP11A, ATP13A4, ATP1B1, ATP1B3, ATP2B4, ATP2C2, ATP5F1A, ATP5F1B, ATP5F1E, ATP6V1C2, ATP8A1, ATP8B1, ATP9A, ATXN7, AVPI1, AXIN2, B2M, B3GALT5, B3GNT5, B4GALNT3, B4GALT1, B4GALT5, BABAM2, BACE2, BACH2, BAG1, BAIAP2, BAIAP2L1, BAMBI, BANK1, BARX2, BASP1, BBS9, BCAM, BCAR3, BCAS1, BCAT1, BCL11A, BCL2, BCL2L1, BCL2L11, BCL3, BDKRB2, BEST3, BHLHE40, BICC1, BICD1, BICDL1, BICDL2, BID, BIK, BIRC3, BLTP3B, BMAL2, BMP2K, BMP4, BMP7, BMPER, BNC2, BNIP3L, BNIPL, BOC, BRINP1, BTBD9, BTF3, C1GALT1, C2CD3, C3, C3orf52, C6orf132, CA13, CA3, CAB39, CACNA1C, CACNA2D1, CACNA2D3, CACNB2, CACNB4, CADM1, CADM2, CADPS2, CALD1, CALR, CAMK2D, CAMK2N1, CANX, CAPN2, CASP10, CASP4, CAST, CATSPERB, CAVIN1, CBX5, CCDC138, CCDC146, CCDC186, CCDC50, CCDC69, CCDC91, CCDC9B, CCND1, CCNYL1, CCPG1, CCSER1, CCSER2, CD109, CD24, CD44, CD46, CD47, CD55, CD58, CD63, CD74, CD82, CD9, CDCP1, CDH1, CDH13, CDH20, CDH4, CDIN1, CDK14, CDK8, CDKN1A, CDKN2A, CDKN2B, CDS1, CDYL, CDYL2, CEACAM6, CEBPB, CECR2, CELF2, CEP112, CEP120, CEP128, CEP85L, CERK, CERS6, CFB, CFI, CFL1, CFLAR, CFTR, CGNL1, CHD1, CHD2, CHD3, CHD7, CHFR, CHL1, CHMP1B, CHP1, CHRM3, CHST11, CHST15, CHSY1, CIT, CKB, CLCA2, CLCN5, CLDN1, CLDN4, CLDN7, CLEC16A, CLIC5, CLIC6, CLINT1, CLIP1, CLIP4, CLMN, CLOCK, CLSTN2, CLTCL1, CLU, CMPK1, CNDP2, CNKSR3, CNN2, CNN3, CNTLN, CNTN1, CNTN4, CNTN6, CNTNAP3B, COBL, COG5, COL17A1, COL18A1, COL27A1, COL4A1, COL4A2, COL5A1, COL5A2, COL9A2, COLEC12, CORO2A, COXFA4L3, CPA6, CPEB2, CPEB4, CPNE8, CPPED1, CRACDL, CRADD, CREB3L2, CREB5, CRIM1, CRLS1, CRMP1, CROT, CRTC3, CRYBG1, CRYBG2, CRYBG3, CSGALNACT1, CSMD1, CSMD3, CSNK1G3, CSTB, CSTPP1, CTBP2, CTDSPL, CTIF, CTNNA2, CTNNA3, CTNNAL1, CTNNB1, CTSB, CTTN, CTTNBP2, CUX1, CUX2, CWH43, CXADR, CXCL14, CYBRD1, CYLD, CYP27A1, CYP2J2, CYP4X1, CYRIA, CYRIB, DAAM1, DACH1, DAPK1, DAPK2, DAPP1, DCBLD1, DCBLD2, DCC, DCLK2, DDR2, DDX5, DDX60, DDX60L, DENND1B, DENND2B, DENND2C, DERA, DGKA, DGKH, DGKI, DHCR24, DHX32, DIAPH1, DIO2, DIP2B, DISC1, DIXDC1, DLC1, DLG1, DLG2, DLGAP1, DLX5, DMGDH, DNAH11, DNAH5, DNM3, DOCK11, DOCK3, DOCK5, DOCK8, DOCK9, DOK6, DOP1B, DPP10, DPP6, DPYD, DPYSL3, DSC2, DSC3, DSG3, DSP, DST, DSTN, DTNA, DTNB, DTX2, DUSP1, DUSP10, DUSP4, DUSP5, DUSP6, DYNC1LI2, DYNC2H1, E2F3, ECE1, EDA, EDAR, EDN3, EEA1, EEF1A1, EEF1B2, EEF1D, EEF1G, EEF2, EFHD1, EFNA5, EFNB2, EFR3A, EGR1, EGR3, EHBP1, EHBP1L1, EHF, EIF1, EIF4B, ELF1, ELF2, ELF3, ELK3, ELOVL6, EMP1, EMP2, ENAH, ENC1, ENOX1, ENTREP2, EPB41L1, EPB41L2, EPB41L4A, EPB41L5, EPDR1, EPHA2, EPHA7, EPS8, EPS8L1, EPS8L2, EPSTI1, ERBB3, ERBB4, ERC2, ERGIC1, ERMP1, ERN1, ERO1A, ERRFI1, ESRP1, ESRRG, ESYT2, ETS2, ETV5, ETV6, EVA1A, EVA1C, EVI5, EXOC1, EXOC6, EXTL3, EYA1, EYA2, EZH2, EZR, F3, FA2H, FAAH2, FAM107B, FAM111A, FAM114A1, FAM135A, FAM20A, FAM20C, FAM227A, FANK1, FARP1, FARP2, FAS, FAT3, FAU, FBN2, FBN3, FBXL7, FBXO28, FBXO32, FBXO34, FBXW10B, FBXW11, FBXW4, FBXW7, FCHO2, FDCSP, FEZ2, FGD4, FGF20, FGF9, FGFR2, FGGY, FHDC1, FHIP1A, FHOD3, FILIP1L, FLNB, FLVCR2, FMN1, FMNL2, FN1, FNDC3A, FNDC3B, FNIP2, FOS, FOSB, FOSL2, FOXC1, FOXP1, FOXQ1, FRAS1, FREM1, FREM2, FRK, FRMD5, FRMD6, FRMPD1, FRMPD4, FRY, FSTL1, FTH1, FTL, FUS, FUT2, FUT3, FYB2, GAB1, GAB2, GABRA3, GABRE, GABRG3, GAD1, GAK, GALNT10, GALNT13, GALNT14, GALNT17, GALNT7, GAN, GAPDH, GAREM1, GASK1B, GBF1, GCNT1, GCNT2, GDA, GDPD5, GFAP, GFOD1, GIPC1, GJA1, GLCCI1, GLI3, GLIS3, GLRA2, GLUL, GMDS, GNA14, GNA15, GNAL, GNAQ, GNB4, GOLGA8A, GOLGA8B, GOLIM4, GOLM1, GPATCH2, GPC1, GPCPD1, GPD2, GPNMB, GPR137C, GPR155, GPR157, GPR161, GPR39, GPRC5A, GPSM2, GRAMD1B, GRAMD2B, GREB1L, GRHL1, GRHL2, GRIA1, GRIA3, GRIA4, GRIK4, GRIP2, GRM8, GSDMC, GSN, GSTP1, GULP1, GXYLT2, H2AC6, H3-3A, H3-3B, HACD1, HBS1L, HDAC8, HDAC9, HECTD1, HEG1, HERC2, HERC3, HERC6, HES1, HES4, HHAT, HIF1A, HIP1, HIPK1, HIPK2, HIVEP2, HIVEP3, HK1, HKDC1, HLA-A, HLA-B, HLF, HMCN1, HMGA2, HNF4G, HNRNPA0, HNRNPA1, HOMER2, HOOK3, HOPX, HPS4, HPS5, HRH1, HS3ST1, HS3ST3A1, HS3ST3B1, HS3ST4, HS6ST2, HS6ST3, HSP90AB1, HSP90B1, HSPA12A, HSPA8, HSPB1, HSPB8, HUNK, HYCC2, ICA1, IDO1, IDS, IER2, IER3, IFI44, IFNAR2, IGF2BP2, IGF2BP3, IGF2R, IGFBP7, IGSF5, IKZF2, IL13RA1, IL15, IL18, IL1R1, IL1RAP, IL1RAPL1, IL1RN, IL20RA, IL20RB, IL31RA, IL34, IL4R, IMPA1, INPP4B, INPP5D, INTS6, IQANK1, IQCJ-SCHIP1, IQCN, IQGAP2, IQSEC1, IRAK2, IRF2BP2, IRS1, ITFG1, ITGA1, ITGA2, ITGA3, ITGA6, ITGB6, ITGB8, ITM2B, ITPR2, ITPRID2, ITPRIP, JAG1, JAZF1, JMY, JPH1, JUNB, JUND, JUP, KAT2B, KAZN, KCNB2, KCND2, KCNH1, KCNH5, KCNIP1, KCNIP4, KCNJ16, KCNK1, KCNMA1, KCNQ1, KCNS3, KDM2A, KDM4B, KDM4C, KDM7A, KHDRBS3, KIAA1671, KIF13B, KIF16B, KIF26B, KIF5B, KIFC3, KITLG, KLF12, KLF3, KLF4, KLF5, KLF6, KLHL24, KRAS, KREMEN1, KRT13, KRT14, KRT17, KRT19, KRT23, KRT5, KRT6A, KRT7, KSR1, KSR2, LAMA4, LAMB1, LAMC2, LAMP1, LAP3, LCN2, LDB2, LDLRAD3, LDLRAD4, LEF1, LENG8, LGALS3, LGR6, LHFPL2, LIMCH1, LIMK2, LIMS1, LINGO1, LIPH, LIPK, LITAF, LLGL2, LMNA, LMO7, LMTK2, LNX1, LPAR1, LRATD1, LRBA, LRMDA, LRP1B, LRP4, LRP5, LRRC20, LRRC4C, LRRFIP2, LRRK2, LSAMP, LTBP1, LURAP1L, LUZP2, LXN, LYN, LYPD6B, LYST, MAB21L4, MACC1, MACO1, MACROH2A1, MAD1L1, MAF, MAGI1, MAGI3, MAL2, MALRD1, MALT1, MAML2, MAN1A1, MAP2K3, MAP3K1, MAP3K13, MAP3K4, MAP3K5, MAP3K8, MAP4, MAP4K3, MAP4K4, MAP7, MAPK10, MAPRE3, MARCKS, MARK1, MARK2, MAST2, MAST4, MB21D2, MBD2, MBNL1, MBNL2, MBOAT1, MBOAT2, MBP, MCF2L2, MCTP2, MCU, MDFIC, MDM2, MECOM, MEGF6, MEIS1, MEIS2, MET, METRNL, MFHAS1, MFSD1, MFSD11, MGAT4A, MGAT5, MGLL, MGST1, MIA2, MICAL2, MID1, MIDN, MIF, MINDY2, MIPOL1, MKX, MLF1, MLPH, MME, MOCOS, MPP7, MPPED1, MPPED2, MPRIP, MPZL2, MPZL3, MRC2, MSX2, MT-ATP6, MT-CO1, MT-CO2, MT-CO3, MT-CYB, MT-ND1, MT-ND2, MT-ND3, MT-ND4, MT-ND5, MTA3, MTAP, MTERF1, MTHFD1L, MTMR10, MTMR3, MTSS1, MTUS1, MTUS2, MUC1, MUC16, MUC4, MVP, MX2, MXD1, MYADM, MYH14, MYL6, MYO10, MYO1D, MYO1E, MYO3B, MYO5A, MYO5B, MYO5C, MYO6, MYOF, MYRFL, NAALADL2, NABP1, NACA, NAF1, NALF1, NAMPT, NAV1, NAV2, NBEA, NBEAL1, NBEAL2, NCALD, NCK2, NCKAP5, NCMAP, NCOA2, NCOA7, NCOR2, NDRG1, NEBL, NECTIN1, NECTIN2, NECTIN4, NEK10, NELL1, NELL2, NET1, NFATC1, NFE2L2, NFIA, NFIB, NFIL3, NFIX, NFKB1, NFKBIA, NFKBIZ, NIBAN2, NIN, NIPAL3, NKAIN3, NKD1, NLGN1, NLGN4X, NLK, NLRC5, NMD3, NME2, NMNAT3, NOD2, NOP53, NOS1, NOS1AP, NOTCH1, NOTCH3, NOTUM, NPAS2, NPAS3, NPC1, NPEPPS, NPLOC4, NPM1, NR3C2, NR4A1, NR4A2, NR4A3, NR6A1, NRCAM, NRG1, NRG3, NRIP1, NRP1, NRP2, NRXN3, NSF, NT5C2, NTM, NTN1, NTN4, NUCKS1, NUCLEOLIN, NUDT4, NUMB, OCA2, ODAM, ODF2L, OGDH, OLFM2, OPCML, OPTN, OSBPL10, OSBPL1A, OSBPL3, OSBPL6, OSMR, OSTF1, OTUD7B, OVOL2, OXR1, OXSR1, P3H2, PABPC1, PACRG, PADI1, PAG1, PAK5, PALLD, PALM2AKAP2, PALMD, PAM, PAPLN, PAPPA, PARD3B, PARM1, PARP14, PARP4, PARP8, PARP9, PATJ, PBX3, PCCA, PCDH15, PCDH9, PCED1B, PCLO, PCSK5, PCSK6, PCSK7, PDE4B, PDE4D, PDE5A, PDE7B, PDE8B, PDE9A, PDGFC, PDIA3, PDLIM1, PDLIM5, PDP1, PDS5B, PDXDC1, PDXK, PDZD2, PDZD8, PDZRN3, PELI1, PER1, PER2, PERP, PFDN5, PFKP, PGBD5, PGCKA1, PGM2L1, PHACTR1, PHACTR2, PHF10, PHF20L1, PHLDA1, PHLDB2, PHLPP1, PID1, PIEZO1, PIK3C2B, PIK3C2G, PIK3R3, PIM3, PIP4K2A, PITX1, PITX2, PJA2, PKM, PKP2, PLA2G4A, PLA2R1, PLAGL1, PLAUR, PLCE1, PLCG2, PLCH2, PLD1, PLEC, PLEKHA2, PLEKHA5, PLEKHA6, PLEKHA7, PLEKHG6, PLEKHH2, PLEKHM1, PLEKHN1, PLK2, PLOD2, PLPP1, PLPP3, PLS1, PLS3, PLSCR1, PLXDC1, PLXDC2, PLXNA2, PLXNB2, PML, PNPLA2, PNPLA8, POF1B, POLR1A, POR, PPA1, PPARGC1A, PPFIBP1, PPIA, PPL, PPM1B, PPM1H, PPM1L, PPP1CB, PPP1R12B, PPP1R9A, PPP2R5C, PPP3CA, PPP4R1, PPP4R3A, PPP4R4, PPTC7, PRAG1, PRDM1, PRICKLE1, PRICKLE2, PRIM2, PRKAG2, PRKCA, PRKCE, PRKCH, PRKCI, PRKCQ, PRKG1, PROM1, PROM2, PROS1, PRR5L, PRSS12, PRSS22, PRSS23, PSAP, PSEN1, PSTPIP2, PTBP3, PTCD3, PTCH2, PTCHD4, PTHLH, PTK7, PTMA, PTMS, PTN, PTP4A1, PTP4A2, PTPDC1, PTPN1, PTPN12, PTPN13, PTPN2, PTPN22, PTPRD, PTPRE, PTPRG, PTPRK, PTPRN2, PTPRS, PTTG1IP, PXK, PYGL, QTMAN, R3HCC1L, RAB10, RAB11FIP1, RAB20, RAB27A, RAB27B, RAB2A, RAB31, RAB3IP, RAB6A, RAB8B, RABGAP1L, RAC1, RACK1, RAI14, RALA, RALGAPA2, RALGDS, RALGPS1, RALGPS2, RANBP10, RANBP17, RAP1A, RAP1B, RAP1GAP2, RAPGEF2, RAPGEF5, RAPGEFL1, RAPH1, RARRES1, RASAL2, RASEF, RASGEF1B, RASSF3, RASSF5, RASSF6, RASSF8, RAVER2, RBFOX2, RBM47, RBMS2, RBMS3, RBPJ, RBPMS, RC3H1, RDH10, RDH13, REEP3, REL, RELCH, REPS1, RETREG1, RFX2, RGL2, RGS6, RHBDF2, RHBDL2, RHBDL3, RHCG, RHEB, RHOBTB3, RHOD, RHOV, RHPN2, RIGI, RIMS2, RIN2, RIN3, RIOK3, RIPK1, RND3, RNF144B, RNF145, RNF149, RNF180, RNF19A, RNF213, RNF220, RNF43, ROBO2, ROCK1, ROR1, ROR2, RPL10, RPL10A, RPL11, RPL12, RPL13, RPL13A, RPL14, RPL15, RPL17, RPL18, RPL18A, RPL19, RPL21, RPL22, RPL23, RPL23A, RPL24, RPL26, RPL27, RPL27A, RPL28, RPL29, RPL3, RPL30, RPL31, RPL32, RPL34, RPL35, RPL35A, RPL36, RPL36A, RPL37, RPL37A, RPL38, RPL39, RPL4, RPL41, RPL5, RPL6, RPL7, RPL7A, RPL7L1, RPL8, RPL9, RPLP0, RPLP1, RPLP2, RPS10, RPS11, RPS12, RPS13, RPS14, RPS15, RPS15A, RPS16, RPS17, RPS18, RPS19, RPS2, RPS20, RPS21, RPS23, RPS24, RPS25, RPS26, RPS27, RPS27A, RPS28, RPS29, RPS3, RPS3A, RPS4X, RPS5, RPS6, RPS6KA2, RPS6KA5, RPS7, RPS8, RPS9, RPSA, RRBP1, RREB1, RSU1, RTKN2, RTN1, RUNX2, RYBP, S100A10, S100A11, S100A8, S100A9, SAA2, SACK1A, SACK1B, SACK1E, SAMD12, SAMD4A, SAMD5, SASH1, SAT1, SATB2, SBNO2, SCARB2, SCEL, SCLT1, SCMH1, SCNN1A, SCO2, SCUBE3, SDC4, SDCBP, SDCBP2, SDK2, SEC24A, SEC31A, SECISBP2L, SEL1L3, SEMA3A, SEMA3B, SEMA3C, SEMA3E, SEMA4A, SEMA4B, SEMA4D, SEMA5A, SEMA6A, SEMA6D, SEMA7A, SEPTIN9, SERINC2, SERINC5, SERPINB1, SERPINB5, SERPINB6, SERPINB9, SESN1, SESN3, SESTD1, SETBP1, SEZ6L, SFN, SFXN1, SGCD, SGCG, SGK1, SGMS2, SGPP2, SH2D4A, SH3BP2, SH3BP5, SH3D19, SH3GL3, SH3GLB1, SH3GLB2, SH3PXD2B, SH3RF1, SH3RF2, SH3RF3, SHANK2, SHH, SHISA6, SHLD1, SHOC2, SHROOM3, SIDT1, SIK2, SINHCAF, SIPA1L1, SIPA1L2, SIRAL2, SKAP2, SKI, SLC11A2, SLC12A6, SLC12A8, SLC15A1, SLC15A2, SLC16A3, SLC16A7, SLC18B1, SLC1A5, SLC20A2, SLC22A15, SLC22A23, SLC23A2, SLC24A3, SLC25A33, SLC25A37, SLC25A6, SLC2A14, SLC2A3, SLC35A3, SLC35F3, SLC37A1, SLC38A1, SLC38A9, SLC39A10, SLC39A11, SLC39A14, SLC41A2, SLC44A1, SLC44A3, SLC4A11, SLC4A7, SLC5A3, SLC60A1, SLC7A5, SLC7A6, SLC8A3, SLC9A7, SLC9A8, SLCO3A1, SLCO5A1, SLFN5, SLIT2, SLIT3, SLMAP, SLX4IP, SMAD1, SMAD2, SMAP2, SMARCA1, SMARCD3, SMIM14, SMS, SMYD2, SNCA, SNRK, SNTB1, SNTG1, SNTG2, SNX24, SNX9, SOD2, SORBS1, SORBS2, SORT1, SOS2, SOX13, SOX4, SOX5, SOX6, SP100, SP140L, SPAG16, SPAG17, SPAG9, SPARC, SPATA18, SPDYA, SPECC1, SPINT1, SPNS2, SPON1, SPP1, SPPL2A, SPRED1, SPTAN1, SQSTM1, SRBD1, SRGAP1, SRGAP2, SRGAP2B, SRP14, SRPK1, SRSF7, SSBP2, SSBP3, SSH2, ST13, ST14, ST3GAL4, ST6GALNAC2, ST6GALNAC5, ST8SIA1, ST8SIA6, STARD9, STAT3, STEAP4, STIM1, STK10, STK17A, STK24, STK38, STK39, STMN1, STON2, STOX1, STRA6, STRBP, STRN, STRN3, STS, STT3B, STX8, STXBP5, STYK1, SUCLG2, SULF1, SULF2, SULT1E1, SUPT4H1, SUSD1, SUSD4, SUSD6, SVIL, SWAP70, SYK, SYN2, SYN3, SYNJ2, SYT1, SYT17, SYT7, SYTL2, SYTL3, TAB3, TAFA5, TANK, TAOK3, TAPBP, TAX1BP1, TBC1D1, TBC1D4, TBL1Y, TBX1, TC2N, TCF4, TCF7L1, TCF7L2, TDRP, TEAD1, TECPR2, TENM2, TENM3, TENM4, TENT5A, TES, TESC, TET2, TEX9, TFCP2L1, TFEB, TGFA, TGFB2, TGFBR2, TGIF2, THSD4, THSD7B, TIAM1, TIMP2, TIMP3, TIPARP, TJP1, TJP2, TJP3, TLE1, TLE2, TLE5, TLN2, TM4SF1, TM7SF3, TMC4, TMC5, TMC6, TMCC1, TMCC3, TMCO4, TMED3, TMEM108, TMEM116, TMEM123, TMEM131L, TMEM144, TMEM154, TMEM165, TMEM178B, TMEM184A, TMEM45B, TMEM51, TMEM62, TMEM63A, TMEM87B, TMOD3, TMPRSS11D, TMPRSS11E, TMPRSS2, TMPRSS4, TMSB10, TMSB4X, TMTC1, TNFAIP2, TNFAIP3, TNFAIP8, TNFRSF10B, TNFRSF21, TNIP1, TNS1, TNS3, TNS4, TOB1, TOM1, TOM1L2, TOMM20, TOP6BL, TOX, TOX2, TP53I3, TP73, TPCN1, TPD52L1, TPM1, TPM4, TPRG1, TPST1, TPT1, TRA2B, TRABD2B, TRAK1, TRIM16, TRIM22, TRIM29, TRIM38, TRIM62, TRIP10, TRPM3, TRPM4, TRPM7, TRPS1, TSC22D1, TSHZ2, TSHZ3, TSPAN1, TSPAN15, TSPAN5, TSPAN7, TSPYL2, TTC7A, TUBA1A, TUBB, TUBB4B, TULP4, TUT7, TXN, TXNRD1, TYMP, UBA52, UBA6, UBASH3B, UBB, UBC, UBE2H, UBE2J1, UBL3, UBR2, UCK2, UNC13B, UNC5B, UNC5C, URB1, USP15, USP3, USP43, USP53, USP54, USP6NL, USP9X, UTRN, VCAN, VCL, VGLL4, VIM, VMP1, VPS13A, VPS13C, VPS37B, VRK2, VSNL1, VSTM2B, VTCN1, VTI1A, VWDE, WDFY1, WDFY2, WDR27, WDR72, WEE1, WFDC10B, WFDC2, WFDC3, WHRN, WIF1, WIPI1, WNK2, WNT2B, WNT5A, WNT5B, WWC1, WWC2, WWP2, XAF1, XDH, XKR6, XYLT1, YBX3, YEATS2, YES1, YPEL2, YPEL5, YWHAB, ZBTB38, ZBTB46, ZBTB7A, ZBTB7C, ZC3H12C, ZC3HAV1, ZDHHC13, ZDHHC21, ZEB1, ZFAND6, ZFHX4, ZFP36L1, ZFP36L2, ZFPM2, ZHX2, ZKSCAN1, ZMAT3, ZMAT4, ZMIZ1, ZMIZ2, ZNF117, ZNF208, ZNF385D, ZNF521, ZNF532, ZNF536, ZNF608, ZNF667, ZNF704, ZNF710, ZNF736, ZNF827, ZNF83, ZNF846, ZNRF2, ZSCAN31, ZSWIM6
